Paper: PMC6468360
Source: Rummagene, which extracts columns of genes from supplementary tables. Genes are given as human symbols even where the study used another organism, and not in the table's order.

Column: cancers-11-00401.nxml--Gene
Caption: a significant association with recurrence (OR = 1.911, 95% CI: 1.155–3.162, p = 0.012; **Table 3**)  Methylation status of individual genes and associations with disease-free survival using Cox proportional hazards model in 243 patientsPositive (n = 85)ATP9BNoGALR1HSBP1L1KCNG2NFATC1PARD6GSALL3MI0–4
Genes (8): PARD6G, SALL3, HSBP1L1, MITF, KCNG2, ATP9B, NFATC1, GALR1
